Paper: PMC5441041
Gene lists read by software from the paper's tables and supplementary files (Rummagene). Names were converted to human gene symbols, whatever the organism studied; row order is not kept.

Column: ijmsv14p0484.nxml--Target
Caption: with an RNA PCR kit (PrimeScript; Takara Bio). The resulting cDNA mixture was diluted **1**  PCR primers used in the experimentsMMP-1MMP-2MMP-3MMP-9MMP-11MMP-13MMP-14TIMP-1TIMP-2TIMP-3TIMP-4FcγIIbFcγIII36B4
Genes (8): TIMP3, MMP3, MMP14, MMP9, MMP2, TIMP4, TIMP1, MMP13
